Paper: PMC6133715 (part 5 of 7)
Gene lists read by software from the paper's tables and supplementary files (Rummagene). Names were converted to human gene symbols, whatever the organism studied; row order is not kept.

Column: NIHMS979718-supplement-Sup_Table_3.xlsx-ExtFig6d_ScrapingsAll-Unnamed_0
Caption: a reproducible distribution of cell types across patients (Fig. 1b,c; Extended Data Figs. 1c–e&2a–e; **Supplementary Table 3**)
Genes (1779): A2M, A2ML1, AAMP, ABCA1, ABCA12, ABCA13, ABCD3, ABHD2, ABHD5, ABI1, ABL2, ACAD8, ACAT2, ACBD3, ACP1, ACSL1, ACSL3, ACSL4, ACTN4, ACTR2, ACTR3, ADAM8, ADAM9, ADAR, ADCYAP1, ADD3, ADGRE2, ADGRE3, ADGRF1, ADGRG3, ADH1A, ADH1B, ADIPOR1, ADIPOR2, AFDN, AFTPH, AGA, AGPAT2, AGR2, AGR3, AHNAK, AHNAK2, AIF1, AK7, AKAP12, AKAP13, AKAP9, AKNA, AKR1B1, AKR1C1, AKR1C2, AKR1C3, ALAS1, ALCAM, ALDH1A1, ALDH1A3, ALDH2, ALDH3A2, ALDH3B1, ALDH3B2, ALOX5, ALOX5AP, ALPL, AMD1, ANK3, ANKRD28, ANKRD36, ANKRD37, ANOS1, ANPEP, ANTXR1, ANXA1, ANXA13, ANXA3, AP1M2, AP2M1, APLP2, APOBEC3A, APOE, APOL1, APOL2, APOL6, APP, AQP3, AQP9, ARAP2, ARCN1, AREG, ARF1, ARF4, ARF6, ARFGAP3, ARFGEF3, ARG2, ARGLU1, ARHGAP18, ARHGAP32, ARHGEF12, ARHGEF6, ARID5B, ARL3, ARL4C, ARL4D, ARL6IP5, ARL8B, ARMC3, ARPC1B, ARPC2, ARPC5, ARRB2, ARRDC3, ARSD, ASAH1, ASPH, ASRGL1, ATF4, ATL3, ATOSA, ATP10B, ATP12A, ATP13A3, ATP1A1, ATP1B1, ATP1B3, ATP2B4, ATP2C2, ATP5PB, ATP6V0A2, ATP6V0E1, ATP6V1B2, ATP6V1D, ATP6V1G1, ATP8B4, AVPI1, AZGP1, B3GALT5, B3GNT3, B3GNT5, B3GNT7, B4GALT1, B4GALT5, BACE2, BACH1, BASP1, BAZ1A, BAZ2B, BBLN, BBOF1, BCAM, BCAP29, BCAP31, BCAS1, BCAT1, BCL2A1, BCL2L1, BCL2L11, BECN1, BEST1, BICDL2, BID, BIK, BIRC3, BMP2K, BMP3, BMPR2, BNIP2, BPGM, BPIFA2, BPIFB1, BRD2, BROX, BST2, BTF3, BTG1, BTK, BZW1, C1QA, C1QB, C1QC, C1orf116, C3, C3AR1, C5AR1, C6orf132, CA12, CALML3, CALML5, CALR, CALU, CAMK1D, CAMK2N1, CAP1, CAPG, CAPN1, CAPN11, CAPN13, CAPN2, CAPN5, CAPNS1, CAPS, CAPSL, CAPZA2, CAPZB, CARHSP1, CARMIL1, CASP7, CAV2, CC2D2A, CCDC146, CCDC170, CCDC186, CCDC78, CCDC80, CCDC88A, CCL3, CCL4, CCL5, CCN1, CCN2, CCNC, CCND1, CCND2, CCNG2, CCNI, CCNL1, CD14, CD151, CD163, CD2, CD200R1, CD37, CD38, CD3D, CD3E, CD3G, CD46, CD47, CD48, CD52, CD53, CD68, CD69, CD7, CD81, CD82, CD83, CD84, CD86, CD8A, CD9, CD96, CD99, CDC42, CDC42BPA, CDC42EP4, CDC42SE2, CDC50A, CDCP1, CDH11, CDH12, CDH26, CDHR3, CDKN1A, CDKN2A, CDKN2AIP, CDKN2B, CEACAM1, CEACAM5, CEACAM6, CEBPD, CELF2, CETN2, CFAP126, CFAP144, CFAP157, CFAP251, CFAP263, CFAP276, CFAP300, CFAP43, CFAP44, CFAP45, CFAP95, CFD, CFL1, CHD1, CHD2, CHD3, CHL1, CHMP1B, CHMP2B, CHMP4B, CHP1, CHST9, CHTF18, CIBAR2, CILK1, CIMAP1B, CIMAP3, CIMIP1, CIRBP, CITED2, CKB, CKLF, CLC, CLDN1, CLDN10, CLDN11, CLEC2D, CLEC4E, CLEC7A, CLIC1, CLK1, CLPX, CLSTN1, CLTB, CLXN, CMAS, CMTM2, CMTM6, CNDP2, CNFN, CNN2, CNN3, CNOT8, CNP, CNRIP1, COL4A5, COL6A1, COPB2, COQ10B, CORO1A, CORO2A, COTL1, COX14, COXFA4L2, COXFA4L3, CP, CPA3, CPA4, CPEB4, CPLANE1, CPM, CPVL, CRACR2B, CRB3, CREM, CRYM, CSDE1, CSF1, CSF1R, CSF2RA, CSF2RB, CSF3R, CSGALNACT2, CSNK1A1, CSRNP1, CST1, CST2, CST4, CST6, CSTA, CTNNB1, CTNND1, CTSA, CTSH, CTSL, CTSS, CTSV, CTSZ, CTTNBP2NL, CUL3, CXADR, CXCL16, CXCL2, CXCL3, CXCL6, CXCR1, CXCR2, CXCR4, CXXC5, CYBB, CYC1, CYP1B1, CYP26A1, CYP2F1, CYP2S1, CYP4X1, CYP51A1, CYRIA, CYRIB, CYSRT1, CYTIP, DAPP1, DCAF8, DCXR, DDA1, DDIT4, DDX17, DDX3X, DDX5, DDX51, DDX60L, DECR1, DEGS2, DEK, DERA, DHRS3, DHRS9, DHX32, DIAPH1, DIPK2A, DLC1, DLG3, DNAAF1, DNAH11, DNAH12, DNAH3, DNAH5, DNAH6, DNAH7, DNAH9, DNAI4, DNAI7, DNAJA1, DNAJB12, DNAJB13, DNAJB14, DNAJB9, DNAJC15, DNAJC3, DNAL1, DNALI1, DOCK10, DOCK5, DOCK9, DOP1B, DPCD, DPYSL3, DRC1, DRC2, DRC9, DSE, DSG2, DST, DTHD1, DTX3L, DUOX2, DUOXA2, DUSP10, DUSP11, DUSP15, DUSP16, DUSP2, DUSP23, DUSP4, DUSP5, DUSP6, DYDC2, DYNC1LI2, DYNC2H1, DYNLRB2, DYNLT4, ECE1, ECHS1, ECM1, EDEM3, EEF1D, EEIG1, EFCAB14, EFEMP1, EFHC1, EFHD2, EFNA1, EGFR, EGLN3, EGR2, EGR3, EHD1, EHF, EIF2AK3, EIF3L, EIF4A1, EIF4A2, EIF4B, EIF5, EIF6, ELAPOR1, ELF1, ELL2, ELOC, EMB, EMC3, EMC4, EMC7, EMILIN2, EMP1, EMP2, ENC1, ENKUR, ENPP3, ENPP4, EPAS1, EPB41L1, EPHA2, EPHX1, EPS8, EPS8L1, EPS8L2, ERAP2, ERBB2, ERBB3, ERBIN, ERC2, EREG, ERICH3, ERN2, ERO1A, ERRFI1, ETS1, ETS2, ETV6, EVI2B, EVL, EXOC6B, EXPH5, F2R, F3, FABP5, FAM107A, FAM107B, FAM114A1, FAM216B, FAM229B, FAM32A, FAM3B, FAM3C, FAM81B, FAT1, FAT2, FAU, FBL, FBP1, FBXO32, FBXO34, FCER1G, FCGBP, FCGR2A, FCGR3A, FCGR3B, FCGRT, FCHO2, FDFT1, FDPS, FEM1C, FER1L6, FFAR2, FGFR3, FGL2, FGR, FHL2, FKBP2, FKBP5, FLNA, FLNB, FMO2, FMO3, FNBP1L, FNDC3B, FOSL2, FOXA1, FOXC1, FOXP1, FPR1, FPR2, FRMD4B, FRMD8, FUCA1, FUS, FUT2, FUT3, FUT6, FYB1, FYN, G0S2, G3BP2, GABARAPL1, GABARAPL2, GADD45B, GALC, GALNT1, GALNT3, GALNT5, GAN, GAPDH, GAPT, GAPVD1, GATA2, GBP1, GBP2, GBP3, GBP4, GBP5, GCA, GCC2, GCHFR, GCLC, GCNT3, GCSAML, GDE1, GDF15, GDPD3, GFPT1, GFUS, GGT6, GIMAP7, GIPC1, GK, GK5, GLIPR1, GLRX, GLTP, GLUD1, GMFG, GNA15, GNAI1, GNAI3, GNE, GNG12, GNG2, GNG5, GOLGA4, GOLGB1, GOLM1, GOLM2, GOLPH3, GPCPD1, GPD1L, GPNMB, GPR108, GPR157, GPR183, GPR65, GPRIN3, GRAMD2B, GRAP2, GRB2, GRHL1, GRHL3, GRN, GSKIP, GSPT1, GSR, GSTA1, GSTO1, GSTT1, GTF2I, GUK1, GULP1, GZMA, GZMB, GZMH, H1-2, H2AC6, H2AJ, H2AZ1, H3-5, HADHA, HAVCR2, HBEGF, HBP1, HCAR2, HCAR3, HCK, HCLS1, HCST, HDAC2, HDC, HECA, HERC6, HERPUD1, HEXIM1, HIF1A, HLA-DMA, HLA-DMB, HLA-DPA1, HLA-DPB1, HLA-DQA1, HLA-DQA2, HLA-DQB1, HLA-DQB2, HLA-DRA, HLA-DRB1, HLA-DRB5, HM13, HMGA1, HMGCR, HMGCS1, HMGN3, HNRNPA1, HNRNPA2B1, HNRNPDL, HNRNPH1, HOATZ, HOPX, HPGDS, HPS3, HSPA1A, HSPA1B, HSPA4, HSPA5, HSPB8, HSPH1, HYDIN, IBTK, ICAM1, ICAM3, ICMT, ID2, ID3, IDH1, IDI1, IDO1, IFI16, IFI30, IFI6, IFITM1, IFITM2, IFITM3, IFNGR1, IFRD1, IFT22, IFT57, IGF1R, IGFBP2, IGFBP3, IGFBP5, IGFBP7, IGSF6, IK, IKZF1, IKZF2, IL10RA, IL17RB, IL1B, IL1R1, IL1R2, IL1RAP, IL1RN, IL2RG, IL32, IL33, IL33R, IL6ST, IL7R, ILRUN, INAVA, INSIG1, INSR, IQGAP1, IRAK3, IRF1, IRF2BP2, IRF6, IRF8, ISCU, ISG15, ITCH, ITGA1, ITGA2, ITGA4, ITGAX, ITGB2, ITGB4, ITGB8, ITM2B, ITPKC, JAML, JMJD1C, JMY, JUN, JUP, KCNA5, KCNJ16, KCNK1, KCNK15, KCTD12, KDM5B, KDM6B, KIAA1217, KIF13B, KIF1C, KIF21A, KIF9, KIFC3, KIT, KITLG, KLF3, KLF5, KLHDC2, KLHL24, KLHL6, KLK10, KLK5, KLK6, KLK7, KLK8, KLRB1, KLRD1, KRAS, KRT10, KRT13, KRT15, KRT17, KRT19, KRT23, KRT4, KRT5, KRT6A, KRT7, KRT72, KRT76, KRT78, KRT80, KRT81, KRT82, KYNU, LAMA3, LAMB3, LAMP2, LAP3, LAPTM5, LAT2, LAX1, LBH, LCK, LCN2, LCP1, LCP2, LDAF1, LDHA, LDHB, LDLR, LDLRAD1, LEO1, LEPROT, LEPROTL1, LGALS1, LGALS12, LGALS3, LGALS8, LIF, LIMS1, LIPH, LIPN, LITAF, LMAN2, LMBRD1, LMNB1, LMO4, LMO7, LMTK2, LONP2, LPCAT2, LRATD1, LRATD2, LRG1, LRP10, LRRC23, LRRFIP1, LRRIQ1, LRRK2, LST1, LY6D, LY96, LYN, LYNX1, LYPD2, LYPD3, LYPD6B, LYST, LYZ, LZTS1, MAB21L4, MACC1, MACF1, MAFB, MAFF, MAL, MAN1A1, MAOA, MAOB, MAP1LC3B, MAP3K8, MAPK6, MAPRE1, MAT2A, MAT2B, MBNL1, MBOAT1, MBOAT2, MCFD2, MCL1, MCU, MECOM, MET, METTL9, MFSD1, MGAT1, MGST1, MIDN, MISP, MLF1, MLPH, MME, MMP10, MNDA, MNS1, MOB1A, MORN2, MORN5, MPC1, MPC2, MPEG1, MPP7, MPV17L, MPZL1, MPZL2, MRPL14, MRPS31, MRPS6, MRTFB, MS4A2, MS4A6A, MS4A7, MSLN, MSMB, MSMO1, MSN, MSR1, MT-CO1, MT-CO2, MT-CO3, MT-CYB, MT-ND1, MT-ND2, MT-ND3, MT-ND4, MT-ND5, MT1E, MT2A, MTPN, MTSS2, MTUS1, MUC1, MUC13, MUC20, MUC21, MUC4, MUC5AC, MVP, MX1, MX2, MXD1, MYADM, MYC, MYDGF, MYH9, MYL12A, MYL6, MYO1B, MYO1E, MYO1F, MYO5B, MYO6, MYOF, N4BP1, NAA50, NABP1, NACA, NACA2, NANS, NAP1L1, NAPRT, NAXE, NBEAL1, NBN, NBR1, NCCRP1, NCF2, NCOA4, NCOR2, NDFIP2, NDRG1, NDRG2, NDUFA13, NDUFA9, NDUFB4, NDUFB9, NDUFC2, NDUFS6, NDUFV2, NEBL, NECTIN4, NEDD9, NEK10, NFAT5, NFIA, NFIB, NFKBIZ, NHSL3, NIBAN1, NIBAN2, NICOL1, NIN, NIPAL2, NIPAL3, NKG7, NLRP3, NME5, NMU, NOP10, NOP53, NOS2, NPC1, NPC2, NPEPPS, NPHP1, NPM1, NPTN, NR3C1, NR3C2, NR4A2, NR4A3, NSMCE1, NT5C2, NTHL1, NTN1, NTRK2, NTS, NUCKS1, NUCLEOLIN, NUDC, NUP50, NUPR1, NWD1, OAS1, OAS2, OAS3, OAZ1, OCIAD2, OCLN, ODF2L, OGFRL1, OLR1, OMG, OS9, OSBPL3, OSBPL8, OSER1, OSM, OSMR, OSTF1, OXR1, OXSR1, P2RX1, PABPC1, PABPC4, PAG1, PALLD, PAM, PARD6B, PARP14, PARP8, PARP9, PBX1, PCBP1, PCDH1, PCM1, PCYOX1, PDCD10, PDCD4, PDE4B, PDE4D, PDHB, PDIA6, PDLIM1, PDLIM5, PDP1, PDZD8, PDZK1IP1, PEA15, PELI1, PER2, PER3, PET100, PFKFB3, PGCKA1, PGD, PGK1, PHACTR1, PHACTR2, PHLDA1, PHLDA2, PI3, PICALM, PIERCE1, PIGR, PIK3IP1, PIK3R1, PIK3R3, PILRA, PIM1, PIM3, PIP, PKM, PLA2G10, PLAT, PLAUR, PLEK, PLEK2, PLEKHA2, PLEKHA5, PLEKHB2, PLEKHS1, PLIN2, PLIN3, PLK2, PLLP, PLP2, PLPP1, PLPP2, PLS1, PLS3, PLSCR1, PLXDC2, PLXNB2, PMAIP1, PNKD, PNPLA2, PNRC1, POF1B, POLB, POLR1D, POLR2K, POLR3G, POMT2, PON2, POR, PPIF, PPIL6, PPL, PPM1K, PPP1CB, PPP1R10, PPP1R2, PPP2R2A, PPP4R1, PPP4R3B, PRDM1, PRDX6, PRF1, PRKAA2, PRKAR2B, PRKCH, PRNP, PROK2, PROM1, PROM2, PRPF40A, PRPS2, PRRC2C, PRRG4, PRSS22, PRSS23, PRSS27, PRSS8, PSAP, PSD3, PSENEN, PSMA4, PSMA6, PSMB2, PSMB5, PSMB6, PSMB8, PSMB9, PSMC4, PSMD2, PSME1, PSME2, PTBP3, PTGER4, PTGES, PTGS1, PTGS2, PTHLH, PTK2, PTN, PTP4A1, PTP4A2, PTPN1, PTPN13, PTPN22, PTPN3, PTPN7, PTPRB, PTPRC, PTPRCAP, PTPRE, PTPRF, PTPRZ1, PTTG1IP, PTTG1IP2, PUM2, PYGB, PYGL, QSOX1, RAB10, RAB11A, RAB11FIP1, RAB1B, RAB25, RAB27B, RAB2A, RAB31, RAB37, RAB3GAP1, RAB5A, RAB9A, RABAC1, RAC1, RAC2, RAI14, RALA, RALB, RALBP1, RAP2B, RAPH1, RASA2, RASGEF1B, RASSF2, RASSF5, RASSF7, RASSF9, RB1CC1, RBM39, RDH10, RDX, REEP3, REL, RER1, RESF1, RFK, RFLNB, RGCC, RGS1, RGS10, RGS11, RGS12, RGS13, RGS14, RGS2, RGS21, RGS22, RHBDD2, RHBDL2, RHEB, RHEX, RHOA, RHOB, RHOC, RHOH, RILPL2, RIOK3, RIPK2, RIPOR2, RLIG1, RMDN3, RNASE6, RNASET2, RNF10, RNF11, RNF114, RNF115, RNF13, RNF141, RNF145, RNF149, RNF152, RNF19A, RNF213, RNF7, ROPN1L, RORA, RPL10, RPL11, RPL13, RPL13A, RPL15, RPL17, RPL19, RPL22L1, RPL23, RPL23A, RPL27, RPL28, RPL30, RPL31, RPL32, RPL34, RPL35A, RPL36, RPL36AL, RPL37, RPL6, RPL7A, RPL9, RPLP0, RPLP1, RPN1, RPS12, RPS14, RPS15, RPS18, RPS2, RPS21, RPS24, RPS3, RPS3A, RPS4Y1, RPS8, RRAD, RRBP1, RSL1D1, RSPH1, RSPH4A, RSPH9, RTCB, RTN3, RTN4, RUBCNL, RUVBL2, S100A13, S100A14, S100A2, S100A4, S100A6, S100A8, S100P, SAA1, SAA2, SACK1A, SACK1D, SAMD9, SAMHD1, SAMSN1, SAR1B, SARAF, SASH1, SAXO2, SBDS, SCAMP2, SCAND1, SCARB2, SCCPDH, SCEL, SCGB1A1, SCGB2A1, SCGB3A1, SCIN, SCPEP1, SDCBP, SDCBP2, SDR16C5, SEC11C, SEC14L1, SEC22B, SEC31A, SEC61B, SEL1L3, SELENBP1, SELENOK, SELL, SEMA3C, SEMA4D, SEMA5A, SERINC1, SERINC2, SERP1, SERPINA1, SERPINB1, SERPINB11, SERPINB2, SERPINB3, SERPINB5, SERPINB9, SERPINF1, SERTAD1, SET, SFN, SFPQ, SFT2D2, SGMS2, SH2D4A, SH3BGRL2, SH3BGRL3, SHANK3, SHISA5, SIGLEC10, SIGLEC6, SIK1, SKIL, SLA, SLA2, SLC11A1, SLC12A2, SLC12A6, SLC15A2, SLC16A7, SLC16A9, SLC18A2, SLC1A5, SLC22A7, SLC22A8, SLC25A25, SLC25A31, SLC25A36, SLC25A37, SLC25A6, SLC26A4, SLC2A1, SLC2A3, SLC31A2, SLC35C1, SLC38A1, SLC38A2, SLC39A7, SLC40A1, SLC44A1, SLC44A2, SLC45A3, SLC46A3, SLC52A3, SLC5A8, SLC60A1, SLC6A14, SLC6A6, SLC6A8, SLC9D1, SLCO4A1, SLCO4C1, SLFN5, SLK, SLMAP, SLPI, SMAGP, SMAP2, SMCHD1, SMIM22, SMIM5, SMPD4, SNAP23, SNCA, SNRPC, SNRPG, SNTN, SNX6, SNX9, SOCS3, SORBS2, SORD, SORT1, SOX2, SOX4, SOX9, SPA17, SPAG1, SPAG11B, SPAG16, SPAG4, SPAG6, SPAG9, SPARCL1, SPATA18, SPCS1, SPCS3, SPECC1, SPEF2, SPINK5, SPINT1, SPIRE1, SPMIP6, SPNS2, SPOCK2, SPRR1A, SPRR1B, SPRR2A, SPRR3, SPTBN1, SPTLC2, SPTSSA, SQOR, SRD5A3, SRP72, SRPRA, SRRM2, SRSF11, SRSF2, SRSF3, SRSF7, SSH2, SSR2, ST14, ST3GAL4, ST6GALNAC1, ST8SIA4, STAP1, STARD10, STARD4, STAT1, STAT3, STATH, STEAP2, STEAP4, STIM2, STK17B, STK38, STMN1, STOM, STRN, STX11, SUCLG2, SUN1, SUOX, SUSD6, SVIP, SWAP70, SYAP1, SYF2, SYNE1, SYNE2, SYPL1, SYT8, SYTL2, SYTL3, SYTL5, TACC1, TAGAP, TALDO1, TANC2, TAP1, TAPBP, TAX1BP1, TAX1BP3, TBC1D15, TBL1XR1, TC2N, TCF4, TCN1, TCP11L2, TEAD1, TEKT1, TENT5A, TENT5C, TES, TESPA1, TFF1, TFF3, TFPI2, TGFA, TGFB2, TGFBI, THBD, THBS1, TIMP1, TIMP2, TIMP3, TINCR, TIPARP, TJP1, TJP2, TJP3, TKT, TLN1, TLR2, TLR4, TM9SF2, TMBIM1, TMBIM6, TMC5, TMCO4, TMED3, TMED4, TMED9, TMEM106B, TMEM14A, TMEM154, TMEM160, TMEM165, TMEM176A, TMEM176B, TMEM190, TMEM231, TMEM40, TMEM41B, TMEM45B, TMEM50A, TMEM87B, TMEM9B, TMF1, TMOD3, TMPRSS11A, TMPRSS11B, TMPRSS11D, TMPRSS11E, TMPRSS2, TMPRSS4, TMSB10, TMT1A, TMX4, TNC, TNF, TNFAIP1, TNFAIP3, TNFAIP6, TNFAIP8, TNFRSF10C, TNFRSF12A, TNFRSF1B, TNKS2, TNPO1, TNS1, TNS4, TOM1, TOMM20, TOR1AIP2, TP53I11, TP53INP1, TP53INP2, TP63, TPD52, TPD52L1, TPM3, TPM4, TPPP3, TPSAB1, TPSD1, TPT1, TRA2B, TRAF4, TRAFD1, TRAK2, TRAPPC3, TREM1, TRIB1, TRIB2, TRIM16, TRIM2, TRIM24, TRIM25, TRIM29, TRIM48, TRIP10, TRIP12, TRPM2, TSC22D1, TSHZ2, TSKU, TSPAN12, TSPAN13, TSPAN14, TSPAN15, TSPAN16, TSPAN31, TSPAN6, TSPAN8, TSPO, TSPYL2, TTC9, TTI2, TUBA1A, TUBA1C, TUBB2A, TUBB4B, TUFM, TWF1, TXN, TXNIP, TXNRD1, TYMP, TYROBP, UACA, UAP1, UBA52, UBA6, UBAP1, UBB, UBC, UBE2A, UBE2B, UBE2D1, UBE2D3, UBE2G1, UBE2H, UBE2K, UBE2L6, UBE2R2, UBE4A, UBL3, UBQLN1, UBXN10, UBXN4, UFC1, UGCG, UGDH, UGT2A2, UHMK1, UPK1B, USP15, USP25, USP48, USP53, USP6NL, UTS2, VASP, VCAN, VCL, VCP, VDAC1, VEGFA, VIM, VMP1, VNN2, VPS13D, VPS29, VPS37B, VPS4B, VSIG2, VSIR, VTCN1, VWA5A, WARS1, WASF2, WASL, WDR1, WDR54, WEE1, WFDC2, WIPF1, XDH, XPNPEP2, YBX3, YIF1A, YOD1, YPEL2, YPEL5, YTHDC1, YWHAG, YWHAZ, ZBBX, ZBTB38, ZBTB7A, ZC3H12A, ZDHHC13, ZEB2, ZFAND5, ZFAND6, ZFP36L1, ZFP36L2, ZG16B, ZMYND10, ZNF117, ZNF185, ZNF267, ZNF292, ZNF326, ZNF331, ZNHIT6

Column: NIHMS979718-supplement-Sup_Table_3.xlsx-ExtFig6d_ScrapingsAll-gene
Caption: a reproducible distribution of cell types across patients (Fig. 1b,c; Extended Data Figs. 1c–e&2a–e; **Supplementary Table 3**)
Genes (1971): A2M, A2ML1, AAMP, ABCA1, ABCA13, ABCD3, ABHD2, ABHD5, ABI1, ABL2, ABLIM1, ACAD8, ACAT2, ACBD3, ACP1, ACSL1, ACSL3, ACSL4, ACTB, ACTG1, ACTN4, ACTR2, ACTR3, ADAM28, ADAM8, ADAM9, ADAR, ADCYAP1, ADD3, ADGRE2, ADGRE3, ADGRF1, ADGRG3, ADH1A, ADH1B, ADH7, ADIPOR1, ADIPOR2, ADIRF, AFDN, AFTPH, AGA, AGPAT2, AGR2, AGR3, AHNAK, AHNAK2, AHR, AIF1, AK7, AKAP12, AKAP13, AKAP9, AKNA, AKR1A1, AKR1B1, AKR1C1, AKR1C2, AKR1C3, ALAS1, ALCAM, ALDH1A1, ALDH1A3, ALDH2, ALDH3A1, ALDH3A2, ALDH3B1, ALDH3B2, ALDOA, ALOX15, ALOX5, ALOX5AP, ALPL, AMD1, ANAPC11, ANK3, ANKRD28, ANKRD36, ANKRD36C, ANKRD37, ANOS1, ANPEP, ANTXR1, ANXA1, ANXA11, ANXA2, ANXA3, ANXA5, AP1M2, AP2M1, APLP2, APOBEC3A, APOE, APOL1, APOL2, APOL6, APP, AQP3, AQP5, AQP9, ARAP2, ARCN1, AREG, ARF1, ARF4, ARF6, ARFGAP3, ARFGEF3, ARG2, ARGLU1, ARHGAP18, ARHGAP32, ARHGAP5, ARHGDIB, ARHGEF12, ARHGEF6, ARID5B, ARL3, ARL4C, ARL4D, ARL6IP5, ARL8B, ARMC3, ARPC1B, ARPC2, ARPC5, ARRB2, ARRDC3, ARSD, ASAH1, ASPH, ASRGL1, ASS1, ATF3, ATF4, ATL3, ATOSA, ATP10B, ATP12A, ATP13A3, ATP1A1, ATP1B1, ATP1B3, ATP2B4, ATP2C2, ATP5F1A, ATP5IF1, ATP5MC2, ATP5PB, ATP6V0A2, ATP6V0E1, ATP6V1B2, ATP6V1D, ATP6V1G1, ATP8B4, AVPI1, AZGP1, B3GALT5, B3GNT3, B3GNT5, B3GNT7, B4GALT1, B4GALT5, BACE2, BACH1, BAG1, BASP1, BAZ1A, BAZ2B, BBLN, BBOF1, BCAM, BCAP29, BCAP31, BCAS1, BCAT1, BCL2A1, BCL2L1, BCL2L11, BECN1, BEST1, BHLHE40, BICDL2, BID, BIK, BIRC3, BMP2K, BMP3, BMPR2, BNIP2, BPGM, BPIFA1, BPIFA2, BPIFB1, BRD2, BROX, BST2, BTF3, BTG1, BTG2, BTK, BZW1, C19orf33, C1QA, C1QB, C1QC, C1orf116, C3, C3AR1, C5AR1, C6orf132, CA12, CALM1, CALM2, CALML3, CALML5, CALR, CALU, CAMK1D, CAMK2N1, CANX, CAP1, CAPG, CAPN1, CAPN13, CAPN2, CAPN5, CAPNS1, CAPS, CAPSL, CAPZA2, CAPZB, CARHSP1, CARMIL1, CASP7, CAST, CAV2, CBR1, CC2D2A, CCDC146, CCDC170, CCDC186, CCDC78, CCDC80, CCDC88A, CCL3, CCL4, CCL5, CCN1, CCN2, CCNC, CCND1, CCND2, CCNG2, CCNI, CCNL1, CD14, CD151, CD163, CD164, CD2, CD200R1, CD37, CD38, CD3D, CD3E, CD3G, CD44, CD46, CD47, CD48, CD52, CD53, CD55, CD59, CD63, CD68, CD69, CD7, CD74, CD81, CD82, CD83, CD84, CD86, CD8A, CD9, CD93, CD96, CD99, CDC42, CDC42BPA, CDC42EP4, CDC42SE2, CDC50A, CDCP1, CDH1, CDH26, CDHR3, CDKN1A, CDKN2A, CDKN2AIP, CDKN2B, CEACAM1, CEACAM5, CEACAM6, CEBPD, CELF2, CETN2, CFAP126, CFAP144, CFAP157, CFAP251, CFAP263, CFAP276, CFAP300, CFAP43, CFAP44, CFAP45, CFAP95, CFD, CFH, CFL1, CHD1, CHD2, CHD3, CHL1, CHMP1B, CHMP2B, CHMP4B, CHP1, CHST9, CIB1, CIBAR2, CILK1, CIMAP1B, CIMAP3, CIMIP1, CIRBP, CITED2, CKB, CKLF, CLC, CLDN1, CLDN10, CLDN4, CLDN7, CLEC2D, CLEC4E, CLEC7A, CLIC1, CLINT1, CLK1, CLPX, CLSTN1, CLTB, CLU, CLXN, CMAS, CMTM2, CMTM6, CNDP2, CNFN, CNN2, CNN3, CNOT8, CNP, CNRIP1, COL4A5, COL6A1, COPB2, COQ10B, CORO1A, CORO2A, COTL1, COX14, COX4I1, COX5A, COX6A1, COXFA4, COXFA4L2, COXFA4L3, CP, CPA3, CPA4, CPEB4, CPLANE1, CPM, CPVL, CRACR2B, CRB3, CREM, CRYM, CSDE1, CSF1, CSF1R, CSF2RA, CSF2RB, CSF3R, CSGALNACT2, CSNK1A1, CSRNP1, CST1, CST2, CST3, CST4, CST6, CSTA, CSTB, CTNNA1, CTNNB1, CTNND1, CTSA, CTSB, CTSD, CTSH, CTSL, CTSS, CTSV, CTSZ, CTTN, CTTNBP2NL, CUL3, CXADR, CXCL16, CXCL17, CXCL2, CXCL3, CXCL6, CXCL8, CXCR1, CXCR2, CXCR4, CXXC5, CYB5A, CYBB, CYC1, CYP1B1, CYP26A1, CYP2F1, CYP2S1, CYP4B1, CYP4X1, CYP51A1, CYRIA, CYRIB, CYSRT1, CYTIP, DAPP1, DCXR, DDA1, DDIT4, DDX17, DDX3X, DDX5, DDX60L, DECR1, DEGS2, DEK, DERA, DHCR24, DHRS3, DHRS9, DHX32, DIAPH1, DIPK2A, DLC1, DLG3, DNAAF1, DNAH11, DNAH12, DNAH3, DNAH5, DNAH6, DNAH7, DNAH9, DNAI4, DNAI7, DNAJA1, DNAJB1, DNAJB9, DNAJC15, DNAJC3, DNAL1, DNALI1, DOCK10, DOCK5, DOCK9, DOP1B, DPCD, DPYSL3, DRC1, DRC2, DRC9, DSE, DSG2, DSP, DST, DSTN, DTHD1, DTX3L, DUOX2, DUOXA2, DUSP1, DUSP10, DUSP14, DUSP2, DUSP23, DUSP4, DUSP5, DUSP6, DYDC2, DYNC1LI2, DYNC2H1, DYNLL1, DYNLRB2, DYNLT1, DYNLT4, ECE1, ECHS1, ECM1, EDEM3, EEF1A1, EEF1D, EEF2, EEIG1, EFCAB14, EFEMP1, EFHC1, EFHD2, EFNA1, EGFR, EGLN3, EGR1, EGR2, EGR3, EHD1, EHF, EID1, EIF1, EIF2AK3, EIF3L, EIF4A1, EIF4A2, EIF4B, EIF4G2, EIF5, EIF6, ELAPOR1, ELF1, ELF3, ELL2, ELOB, ELOC, EMB, EMC3, EMC4, EMC7, EMILIN2, EMP1, EMP2, ENC1, ENKUR, ENO1, ENPP3, ENPP4, EPAS1, EPB41L1, EPHA2, EPHX1, EPS8, EPS8L1, EPS8L2, ERAP2, ERBB2, ERBB3, ERBIN, EREG, ERICH3, ERN2, ERO1A, ERRFI1, ETS1, ETS2, ETV6, EVI2B, EVL, EXOC6B, EXPH5, EZR, F2R, F3, FABP5, FAM107A, FAM107B, FAM114A1, FAM216B, FAM229B, FAM32A, FAM3B, FAM3C, FAM3D, FAM81B, FAT1, FAT2, FAU, FBL, FBP1, FBXO32, FBXO34, FCER1G, FCGBP, FCGR2A, FCGR3A, FCGR3B, FCGRT, FCHO2, FDFT1, FDPS, FEM1C, FER1L6, FFAR2, FGFR3, FGL2, FGR, FHL2, FKBP2, FKBP5, FLNA, FLNB, FMO2, FMO3, FNBP1L, FNDC3B, FOS, FOSB, FOSL2, FOXA1, FOXC1, FOXP1, FPR1, FPR2, FRMD4B, FRMD8, FTH1, FTL, FUCA1, FUS, FUT2, FUT3, FUT6, FXYD3, FYB1, FYN, G0S2, G3BP2, GABARAPL1, GABARAPL2, GABRP, GADD45B, GALC, GALNT1, GALNT3, GALNT5, GAN, GAPDH, GAPT, GAPVD1, GATA2, GBP1, GBP2, GBP3, GBP4, GBP5, GCA, GCC2, GCHFR, GCLC, GCNT3, GCSAML, GDE1, GDF15, GDPD3, GFPT1, GFUS, GGT6, GIMAP7, GIPC1, GK, GK5, GLIPR1, GLRX, GLTP, GLUD1, GLUL, GMFG, GNA15, GNAI1, GNAI3, GNE, GNG12, GNG2, GNG5, GOLGA4, GOLGB1, GOLM1, GOLM2, GOLPH3, GPCPD1, GPD1L, GPNMB, GPR108, GPR157, GPR183, GPR65, GPRC5A, GPRIN3, GPX1, GRAMD2B, GRAP2, GRB2, GRHL1, GRHL3, GRN, GSKIP, GSN, GSPT1, GSR, GSTA1, GSTK1, GSTO1, GSTP1, GSTT1, GTF2I, GUK1, GULP1, GZMA, GZMB, GZMH, H1-0, H1-2, H2AC6, H2AJ, H2AZ1, H3-3B, H3-5, HADHA, HAVCR2, HBEGF, HBP1, HCAR2, HCAR3, HCK, HCLS1, HCST, HDAC2, HDC, HEBP2, HECA, HECTD1, HERC6, HERPUD1, HES1, HEXIM1, HIF1A, HINT1, HLA-A, HLA-B, HLA-C, HLA-DMA, HLA-DMB, HLA-DPA1, HLA-DPB1, HLA-DQA1, HLA-DQA2, HLA-DQB1, HLA-DQB2, HLA-DRA, HLA-DRB1, HLA-DRB5, HLA-E, HM13, HMGA1, HMGCR, HMGCS1, HMGN3, HNRNPA1, HNRNPA2B1, HNRNPDL, HNRNPH1, HOATZ, HOPX, HPGD, HPGDS, HPS3, HS3ST1, HSP90AA1, HSP90AB1, HSP90B1, HSPA1A, HSPA1B, HSPA4, HSPA5, HSPA8, HSPB1, HSPB8, HSPH1, HYDIN, IBTK, ICAM1, ICAM3, ICMT, ID1, ID2, ID3, IDH1, IDI1, IDO1, IER2, IER3, IFI16, IFI27, IFI30, IFI6, IFITM1, IFITM2, IFITM3, IFNGR1, IFRD1, IFT22, IFT57, IGF1R, IGFBP2, IGFBP3, IGFBP5, IGFBP7, IGSF6, IK, IKZF1, IKZF2, IL10RA, IL17RB, IL1B, IL1R1, IL1R2, IL1RAP, IL1RN, IL2RG, IL32, IL33, IL33R, IL6ST, IL7R, ILRUN, INAVA, INSIG1, INSR, IQGAP1, IRAK3, IRF1, IRF2BP2, IRF6, IRF8, ISCU, ISG15, ITCH, ITGA1, ITGA2, ITGA4, ITGAX, ITGB1, ITGB2, ITGB4, ITGB8, ITM2B, ITPKC, IVNS1ABP, JAML, JMJD1C, JMY, JUN, JUNB, JUP, KCNJ16, KCNK1, KCTD12, KDM5B, KDM6B, KIAA1217, KIF13B, KIF1C, KIF21A, KIF9, KIFC3, KIT, KITLG, KLF3, KLF4, KLF5, KLF6, KLHDC2, KLHL24, KLHL6, KLK10, KLK5, KLK6, KLK7, KLK8, KLRB1, KLRD1, KRAS, KRT10, KRT13, KRT15, KRT17, KRT18, KRT19, KRT23, KRT4, KRT5, KRT6A, KRT7, KRT78, KRT8, KRT80, KYNU, LAMA3, LAMB3, LAMP2, LAMTOR5, LAP3, LAPTM4A, LAPTM5, LAT2, LAX1, LBH, LCK, LCN2, LCP1, LCP2, LDAF1, LDHA, LDHB, LDLR, LDLRAD1, LEO1, LEPROT, LEPROTL1, LGALS1, LGALS12, LGALS3, LGALS8, LIF, LIMA1, LIMS1, LIPH, LIPN, LITAF, LMAN2, LMBRD1, LMNA, LMNB1, LMO4, LMO7, LMTK2, LONP2, LPCAT2, LRATD1, LRATD2, LRG1, LRP10, LRRC23, LRRFIP1, LRRIQ1, LRRK2, LST1, LY6D, LY6E, LY96, LYN, LYNX1, LYPD2, LYPD3, LYPD6B, LYST, LYZ, MAB21L4, MACC1, MACF1, MAFB, MAFF, MAGED2, MAL, MAL2, MAN1A1, MAOA, MAOB, MAP1LC3B, MAP3K8, MAPK6, MAPRE1, MAT2A, MAT2B, MBNL1, MBOAT1, MBOAT2, MCFD2, MCL1, MCU, MDH1, MDK, MECOM, MET, METTL9, MFSD1, MGAT1, MGST1, MIDN, MISP, MLF1, MLPH, MME, MMP10, MNDA, MNS1, MOB1A, MORN2, MORN5, MPC1, MPC2, MPEG1, MPP7, MPV17L, MPZL1, MPZL2, MRPL14, MRPS31, MRPS6, MRTFB, MS4A2, MS4A6A, MS4A7, MSLN, MSMB, MSMO1, MSN, MSR1, MT-CO1, MT-CO2, MT-CO3, MT-CYB, MT-ND1, MT-ND2, MT-ND3, MT-ND4, MT-ND5, MT1E, MT1X, MT2A, MTPN, MTSS2, MTUS1, MUC1, MUC16, MUC20, MUC21, MUC4, MUC5AC, MVP, MX1, MX2, MXD1, MYADM, MYC, MYDGF, MYH9, MYL12A, MYL12B, MYL6, MYO1B, MYO1E, MYO1F, MYO5B, MYO6, MYOF, N4BP1, NAA50, NABP1, NACA, NACA2, NAMPT, NANS, NAP1L1, NAPRT, NAXE, NBEAL1, NBN, NBR1, NCCRP1, NCF2, NCOA4, NCOA7, NCOR2, NDFIP1, NDFIP2, NDRG1, NDRG2, NDUFA13, NDUFA9, NDUFB4, NDUFB9, NDUFC2, NDUFS6, NDUFV2, NEBL, NECTIN4, NEDD9, NEK10, NET1, NFAT5, NFIA, NFIB, NFKBIA, NFKBIZ, NHERF1, NHSL3, NIBAN1, NIBAN2, NICOL1, NIN, NIPAL2, NIPAL3, NKG7, NLRP3, NME5, NMU, NOP10, NOP53, NOS2, NPC1, NPC2, NPEPPS, NPHP1, NPM1, NPTN, NQO1, NR3C1, NR3C2, NR4A1, NR4A2, NR4A3, NSMCE1, NT5C2, NTHL1, NTN1, NTRK2, NTS, NUCB2, NUCKS1, NUCLEOLIN, NUDC, NUP50, NUPR1, NWD1, OAS1, OAS2, OAS3, OAT, OAZ1, OCIAD2, OCLN, ODF2L, OGFRL1, OLR1, OMG, OS9, OSBPL3, OSBPL8, OSER1, OSM, OSMR, OSTF1, OXR1, OXSR1, P2RX1, P4HB, PABPC1, PABPC4, PAG1, PALLD, PAM, PARD6B, PARP14, PARP8, PARP9, PBX1, PCBP1, PCDH1, PCM1, PCYOX1, PDCD10, PDCD4, PDE4B, PDE4D, PDHB, PDIA3, PDIA6, PDLIM1, PDLIM5, PDP1, PDZD8, PDZK1IP1, PEA15, PEBP1, PELI1, PER2, PER3, PERP, PET100, PFDN5, PFKFB3, PFN1, PGCKA1, PGD, PGK1, PHACTR1, PHACTR2, PHLDA1, PHLDA2, PI3, PICALM, PIERCE1, PIGR, PIK3IP1, PIK3R1, PIK3R3, PILRA, PIM1, PIM3, PIP, PKM, PLA2G10, PLAAT4, PLAC8, PLAT, PLAUR, PLEK, PLEKHA2, PLEKHA5, PLEKHB2, PLEKHS1, PLIN2, PLIN3, PLK2, PLP2, PLPP1, PLPP2, PLS1, PLS3, PLSCR1, PLXDC2, PLXNB2, PMAIP1, PNKD, PNPLA2, PNRC1, POF1B, POLB, POLR1D, POLR2K, POMT2, PON2, POR, POSTN, PPA1, PPDPF, PPIB, PPIF, PPIL6, PPL, PPM1K, PPP1CB, PPP1R10, PPP1R15A, PPP1R2, PPP2R2A, PPP4R1, PPP4R3B, PRDM1, PRDX1, PRDX5, PRDX6, PRF1, PRKAA2, PRKAR2B, PRKCH, PRNP, PROK2, PROM1, PROM2, PRPS2, PRRC2C, PRRG4, PRSS22, PRSS23, PRSS27, PRSS8, PSAP, PSCA, PSD3, PSENEN, PSMA4, PSMA6, PSMB2, PSMB5, PSMB6, PSMB8, PSMB9, PSMC4, PSMD2, PSME1, PSME2, PTBP3, PTGER4, PTGES, PTGS1, PTGS2, PTHLH, PTK2, PTMA, PTN, PTP4A1, PTP4A2, PTPN1, PTPN13, PTPN22, PTPN3, PTPN7, PTPRB, PTPRC, PTPRCAP, PTPRE, PTPRF, PTPRZ1, PTTG1IP, PUM2, PYGB, PYGL, QSOX1, RAB10, RAB11A, RAB11FIP1, RAB1B, RAB25, RAB27B, RAB2A, RAB31, RAB37, RAB3GAP1, RAB5A, RAB9A, RABAC1, RAC1, RAC2, RACK1, RAI14, RALA, RALB, RALBP1, RAP2B, RAPH1, RARRES1, RASA2, RASGEF1B, RASSF2, RASSF5, RASSF7, RASSF9, RB1CC1, RBM39, RBM47, RDH10, RDX, REEP3, REL, RER1, RESF1, RFK, RFLNB, RGCC, RGS1, RGS10, RGS13, RGS2, RHBDD2, RHBDL2, RHEB, RHEX, RHOA, RHOB, RHOC, RHOH, RILPL2, RIOK3, RIPK2, RIPOR2, RLIG1, RMDN3, RNASE6, RNASET2, RND3, RNF10, RNF11, RNF114, RNF115, RNF13, RNF141, RNF145, RNF149, RNF152, RNF19A, RNF213, RNF7, ROPN1L, RORA, RPL10, RPL10A, RPL11, RPL12, RPL13, RPL13A, RPL14, RPL15, RPL17, RPL18, RPL18A, RPL19, RPL22L1, RPL23, RPL23A, RPL24, RPL26, RPL27, RPL27A, RPL28, RPL3, RPL30, RPL31, RPL32, RPL34, RPL35, RPL35A, RPL36, RPL36AL, RPL37, RPL37A, RPL38, RPL39, RPL4, RPL41, RPL5, RPL6, RPL7A, RPL8, RPL9, RPLP0, RPLP1, RPLP2, RPN1, RPN2, RPS11, RPS12, RPS13, RPS14, RPS15, RPS15A, RPS16, RPS18, RPS19, RPS2, RPS20, RPS21, RPS23, RPS24, RPS25, RPS27, RPS27A, RPS28, RPS29, RPS3, RPS3A, RPS4X, RPS4Y1, RPS5, RPS6, RPS7, RPS8, RPS9, RRAD, RRBP1, RSL1D1, RSPH1, RSPH4A, RSPH9, RTCB, RTN3, RTN4, RUBCNL, RUVBL2, S100A10, S100A11, S100A13, S100A14, S100A16, S100A2, S100A4, S100A6, S100A8, S100A9, S100P, SAA1, SAA2, SACK1A, SACK1D, SAMD9, SAMHD1, SAMSN1, SAR1B, SARAF, SASH1, SAT1, SAXO2, SBDS, SCAMP2, SCAND1, SCARB2, SCEL, SCGB1A1, SCGB2A1, SCGB3A1, SCIN, SCNN1A, SCP2, SCPEP1, SDC1, SDC4, SDCBP, SDCBP2, SDR16C5, SEC11C, SEC14L1, SEC22B, SEC31A, SEC61B, SEL1L3, SELENBP1, SELENOK, SELENOP, SELENOW, SELL, SEMA3C, SEMA4D, SEMA5A, SERINC1, SERINC2, SERP1, SERPINA1, SERPINB1, SERPINB2, SERPINB3, SERPINB4, SERPINB5, SERPINB9, SERPINF1, SERTAD1, SET, SFN, SFPQ, SFT2D2, SGK1, SGMS2, SH2D4A, SH3BGRL2, SH3BGRL3, SHISA5, SIGLEC10, SIGLEC6, SIK1, SKIL, SKP1, SLA, SLC11A1, SLC12A2, SLC12A6, SLC15A2, SLC16A7, SLC16A9, SLC18A2, SLC1A5, SLC25A25, SLC25A3, SLC25A36, SLC25A37, SLC25A6, SLC26A2, SLC26A4, SLC2A1, SLC2A3, SLC31A1, SLC31A2, SLC35C1, SLC38A1, SLC38A2, SLC39A7, SLC40A1, SLC44A1, SLC44A2, SLC44A4, SLC45A3, SLC46A3, SLC52A3, SLC5A8, SLC60A1, SLC6A14, SLC6A6, SLC6A8, SLC9D1, SLCO4A1, SLCO4C1, SLFN5, SLK, SLMAP, SLPI, SMAGP, SMAP2, SMCHD1, SMIM14, SMIM22, SMIM5, SNAP23, SNCA, SNRPC, SNRPG, SNTN, SNX6, SNX9, SOCS3, SOD2, SORBS2, SORD, SORT1, SOX2, SOX4, SOX9, SPA17, SPAG1, SPAG16, SPAG4, SPAG6, SPAG9, SPARCL1, SPATA18, SPCS1, SPCS3, SPECC1, SPEF2, SPINK5, SPINT1, SPINT2, SPIRE1, SPMIP6, SPNS2, SPOCK2, SPRR1A, SPRR1B, SPRR2A, SPRR3, SPTBN1, SPTLC2, SPTSSA, SQOR, SQSTM1, SRD5A3, SRGN, SRP72, SRPRA, SRRM2, SRSF11, SRSF2, SRSF3, SRSF7, SSH2, SSR2, SSR4, ST14, ST3GAL4, ST6GALNAC1, ST8SIA4, STAP1, STARD10, STARD4, STAT1, STAT3, STATH, STEAP2, STEAP4, STIM2, STK17B, STK38, STMN1, STOM, STRN, STX11, SUCLG2, SUN1, SUOX, SUSD6, SVIP, SWAP70, SYAP1, SYF2, SYNE1, SYNE2, SYNGR2, SYPL1, SYT8, SYTL2, SYTL3, SYTL5, TACC1, TACSTD2, TAGAP, TALDO1, TANC2, TAP1, TAPBP, TAX1BP1, TAX1BP3, TBC1D15, TBL1XR1, TC2N, TCF4, TCIM, TCN1, TCP11L2, TEAD1, TEKT1, TENT5A, TENT5C, TES, TESPA1, TFCP2L1, TFF1, TFF3, TFPI2, TGFA, TGFB2, TGFBI, THBS1, TIMP1, TIMP2, TIMP3, TINCR, TIPARP, TJP1, TJP2, TJP3, TKT, TLN1, TLR2, TLR4, TM4SF1, TM9SF2, TM9SF3, TMBIM1, TMBIM6, TMC5, TMCO4, TMED2, TMED3, TMED4, TMED9, TMEM106B, TMEM123, TMEM14A, TMEM154, TMEM160, TMEM165, TMEM176A, TMEM176B, TMEM190, TMEM231, TMEM40, TMEM41B, TMEM45B, TMEM50A, TMEM59, TMEM87B, TMEM9B, TMF1, TMOD3, TMPRSS11A, TMPRSS11B, TMPRSS11D, TMPRSS11E, TMPRSS2, TMPRSS4, TMSB10, TMSB4X, TMT1A, TMX4, TNC, TNF, TNFAIP1, TNFAIP3, TNFAIP6, TNFAIP8, TNFRSF10C, TNFRSF12A, TNFRSF1B, TNFSF10, TNKS2, TNPO1, TNS1, TNS4, TOB1, TOM1, TOMM20, TOR1AIP2, TP53I11, TP53INP1, TP53INP2, TP63, TPD52, TPD52L1, TPM3, TPM4, TPPP3, TPSAB1, TPSD1, TPT1, TRA2B, TRAF4, TRAFD1, TRAK2, TRAM1, TRAPPC3, TREM1, TRIB1, TRIB2, TRIM16, TRIM2, TRIM22, TRIM25, TRIM29, TRIP10, TRIP12, TSC22D1, TSC22D3, TSHZ2, TSKU, TSPAN1, TSPAN13, TSPAN3, TSPAN6, TSPAN8, TSPO, TSPYL2, TTC9, TUBA1A, TUBA1C, TUBB2A, TUBB4B, TUFM, TWF1, TXN, TXNIP, TXNRD1, TYMP, TYROBP, UACA, UAP1, UBA52, UBA6, UBAP1, UBB, UBC, UBE2A, UBE2B, UBE2D1, UBE2D3, UBE2G1, UBE2H, UBE2K, UBE2L6, UBE2R2, UBE4A, UBL3, UBQLN1, UBXN10, UBXN4, UFC1, UGCG, UGDH, UGT2A2, UHMK1, UPK1B, UQCRQ, USP15, USP25, USP48, USP53, USP6NL, UTS2, VAMP8, VASP, VCAN, VCL, VCP, VDAC1, VEGFA, VIM, VMO1, VMP1, VNN2, VPS13D, VPS29, VPS37B, VPS4B, VSIG2, VSIR, VTCN1, VWA5A, WARS1, WASF2, WASL, WDR1, WDR54, WEE1, WFDC2, WIPF1, XDH, YBX1, YBX3, YIF1A, YOD1, YPEL2, YPEL5, YTHDC1, YWHAG, YWHAZ, ZBBX, ZBTB38, ZBTB7A, ZC3H12A, ZDHHC13, ZEB2, ZFAND5, ZFAND6, ZFP36, ZFP36L1, ZFP36L2, ZG16B, ZMYND10, ZNF117, ZNF185, ZNF267, ZNF292, ZNF326, ZNF331, ZNHIT6
